Paper: PMC10060252
Gene lists read by software from the paper's tables and supplementary files (Rummagene). Names were converted to human gene symbols, whatever the organism studied; row order is not kept.

Column: 41598_2023_31890_MOESM11_ESM.xlsx-Table_S3-Gene_Name
Caption: Supplementary Table S5
Genes (292): ABHD17A, ABITRAM, ADCY7, AFF1, ANKMY1, ANKRD44, ANXA2, ARF5, ARFGAP2, ARL16, ARRB2, ARRDC2, ATG4B, ATXN1, BCL2, BICD2, CACTIN, CCDC82, CCDC88C, CCND2, CD37, CDK6, CEP85L, CERKL, CFDP1, CFL1, CHD2, CIAO1, CIAO3, CLCN7, COA5, COPB1, COX4I1, CSE1L, CSNK1G3, CSTB, CTBP1, CYB5R4, CYC1, DCAF11, DCAF4, DCP2, DCUN1D2, DCUN1D4, DDX27, DEF6, DENND5A, DGCR8, DHPS, DHX8, DMAP1, DMWD, DNAJC19, DPP7, DSN1, EHD1, EIF3B, EIF4ENIF1, ELOVL1, ENG, ENTR1, EOGT, EPB41, EPS15L1, FAAP100, FAM168B, FAM193B, FARS2, FBXW5, FGFBP3, FNBP4, FTSJ1, GAK, GINM1, GNAQ, GNB2, GNPAT, GOLM1, GPATCH2L, GPCPD1, GPRIN3, GPSM3, GSTK1, GTF3C5, GTPBP3, GUK1, HARS1, HARS2, HIPK3, HLA-DMA, HLA-DMB, HLA-DPB1, HLA-E, HM13, HNRNPA2B1, HNRNPH3, HNRNPUL1, HS3ST3B1, IFT20, IKBKB, ILF3, INO80C, IRF2, IRS2, ISCU, ITPR1, ITPRIP, IVD, JAK3, JAML, KARS1, KAT6A, KCNAB2, KDM4C, KDM5A, KLF2, KLHDC3, KLHDC4, KLHL15, KXD1, L3MBTL2, LCOR, LDB1, LMAN2, LMBRD2, LOC728743, LYRM4, MAN1B1, MAN2B2, MAU2, MCUB, MED24, MKNK2, MLLT6, MORF4L2, MRPL2, MTCH1, MYCBP2, N4BP2L2, NAGK, NBPF1, NCK2, NFKBIZ, NKIRAS2, NOC2L, NOP56, NPRL2, NSMCE4A, NT5E, NUDC, NUDT18, OAZ1, OGFR, OPTN, ORMDL1, PAK2, PARVG, PDE4D, PFDN5, PHB2, PHF20, PHF3, PIK3AP1, PIP4P1, PLCB2, PLCL2, PNPLA2, POMGNT1, POR, PPIA, PPM1M, PRKAA1, PRKD3, PSEN1, PSKH1, PSMD11, PTAR1, PUM1, RAD23A, RALGDS, RASA3, RBL2, RBM26, RBM43, RBMX, RCBTB1, RELA, RETSAT, RNF170, RNF44, RNH1, RPAIN, RPAP3, RPL30, RPL41, RPS2, RPS6KA3, SELENOS, SETBP1, SF1, SFPQ, SH3BGRL3, SIRT7, SIVA1, SLC20A1, SLC25A1, SLC25A3, SLC25A33, SLC29A2, SLC35H1, SLC67A1, SMARCD1, SMYD5, SNRPA1, SNX22, SP140L, SPRYD3, SPTBN1, SRF, SRP19, SRPRA, SRSF10, SRSF9, SSNA1, STAT5B, STK35, STK4, STRBP, STXBP3, SZRD1, TAF1B, TCAF2, TCERG1, TCP1, TENT5C, TEP1, TET2, TFCP2, TFRC, TGFBR2, TIMCC, TIMM44, TIMM8A, TLK1, TMEM126A, TMEM230, TMEM59, TMSB4X, TMUB2, TNFRSF14, TPST2, TRAPPC11, TRAPPC9, TRIP11, TRMT2A, TSC2, TSEN34, TTBK2, TUBGCP5, UBAP1, UBE3B, UBQLN1, UHRF2, UPF3B, URM1, USP24, USP9X, UVRAG, VEGFB, VIM, VMA12, VPS26B, VPS28, VRK3, WDR45, WDR74, WDTC1, WIPI2, XPNPEP1, XPNPEP3, YDJC, YIPF5, ZBTB38, ZDHHC5, ZFAND5, ZFP41, ZNF141, ZNF292, ZNF451, ZNF518B, ZNF71, ZNF76

Column: 41598_2023_31890_MOESM16_ESM.xlsx-Sheet1-CIR_Name
Caption: and 226 common genes for T and B cells, respectively (see Tables S9 and **S10**)  Supplementary Table S10
Genes (18): ARAP2, ARMC8, CHD1, CHD4, ERBIN, G2E3, ITPR1, LTBP4, MAP3K5, NLRC5, NUP153, PPIP5K2, PTPRE, RBM25, TRMU, UTRN, WDR43, ZMIZ1

Column: 41598_2023_31890_MOESM15_ESM.xlsx-Sheet1-Splicing_factor
Caption: shared 18 and 226 common genes for T and B cells, respectively (see Tables **S9**)  Supplementary Table S9
Genes (140): AQR, BCAS2, BUD13, BUD31, C9orf78, CACTIN, CASC3, CCAR1, CCDC12, CD2BP2, CDC40, CDC5L, CDK10, CHERP, CRNKL1, CTNNBL1, CWC15, CWC22, CWC25, CWC27, DDX23, DDX39B, DDX41, DDX46, DHX15, DHX16, DHX35, DHX8, EFTUD2, EIF4A3, ESS2, FAM32A, FAM50A, FRA10AC1, GPATCH1, GPKOW, HNRNPA1, HNRNPAB, HNRNPC, HSPA8, IK, ISY1, LENG1, LSM1, LSM10, LSM11, LSM12, LSM14A, LSM14B, LSM2, LSM3, LSM4, LSM5, LSM6, LSM7, LSM8, MAGOH, MAGOHB, MFAP1, NAA38, NOSIP, PHF5A, PLRG1, PPIE, PPIG, PPIH, PPIL1, PPIL2, PPIL3, PPWD1, PQBP1, PRCC, PRPF18, PRPF19, PRPF3, PRPF31, PRPF38A, PRPF4, PRPF40A, PRPF6, PRPF8, PUF60, RBM10, RBM17, RBM22, RBM25, RBM5, RBM8A, RNF113A, SAP18, SART1, SDE2, SF1, SF3A1, SF3A2, SF3A3, SF3B1, SF3B2, SF3B3, SF3B4, SF3B5, SF3B6, SLU7, SMNDC1, SMU1, SNIP1, SNRNP200, SNRNP40, SNRNP70, SNRPA, SNRPA1, SNRPB, SNRPB2, SNRPC, SNRPD1, SNRPD2, SNRPD3, SNRPE, SNRPF, SNRPG, SNRPN, SNU13, SNW1, SRRM2, STEEP1, SUGP1, SYF2, TFIP11, THRAP3, TXNL4A, U2AF1, U2AF2, U2SURP, USP39, WBP11, WBP4, WDR83, XAB2, ZMAT2, ZNF830

Column: 41598_2023_31890_MOESM8_ESM.xlsx-Sheet1-CIR_Name
Caption: IRI, a mean value of Log2(IRI) = − 8.0 (see Fig. S1 and Table **S2**)  Supplementary Table S2
Genes (226): ACTR3, AFF1, AFTPH, AKR1B1, ALDH3A2, ANXA7, AP3D1, APBB1IP, APEH, ARFGAP2, ARHGAP17, ARHGAP25, ARHGDIB, ARPC2, ATIC, ATP2A3, ATP6V0B, ATP6V0D1, B2M, BAG6, BANK1, BLK, BRD2, C11orf58, C17orf75, CACUL1, CAPRIN1, CASC3, CCDC50, CCNI, CCT6A, CD47, CD53, CD55, CD74, CDC16, CERS4, CHPT1, CLK3, CLPTM1, CLPTM1L, CNDP2, COG2, COPB1, COPS3, CPNE1, CPSF3, CS, CSNK1A1, CTR9, CUL3, CYFIP2, CYLD, CYRIB, DENND4A, DERL1, DHX15, DIMT1, DNPEP, DRAM2, DUS1L, DYNC1LI1, EDC4, EDEM1, EEFSEC, EHMT1, EIF1, EIF2S3, EIF3F, EIF3L, EIF4A2, EIF4G2, ELAC2, EML4, EVL, FAM120A, FBXO11, FLNA, FMNL1, FNTA, GLG1, GNA13, GNAS, GPN2, GRK2, GRSF1, GTPBP1, HACL1, HADH, HIF1A, HLA-B, HLA-DMB, HLA-E, HNRNPK, HNRNPL, HNRNPU, HSP90AA1, HSPA9, IARS1, IFNGR2, IFT57, IK, ILK, IMMT, INPP5D, ITGA4, ITGB1, KDM3B, LBR, LMBRD1, LRCH3, LRPPRC, LSP1, MAP2K5, MARCHF6, MMS19, MS4A1, MSN, MTCH1, MTSS1, NCKAP1L, NDUFA11, NOP58, NOTCH2, OXCT1, PABPC1, PAFAH1B1, PAICS, PAK2, PANK2, PCBP2, PCIF1, PDE7A, PDHB, PHC3, PIGH, PIP4K2A, PLCG2, PLEK, PPP1CC, PPP5C, PRKD2, PSMD2, PSMD3, PSMD8, PSMG2, PTPN2, PUF60, PWP1, PXK, QRICH1, QSOX2, RAB8A, RAC2, RASGRP2, RBBP7, RBM22, RBM5, RBMX, RELA, RHOA, RNASET2, RNF167, RNF168, RPA1, RPL10, RPL10A, RPLP0, RPS11, RPS19, RSF1, RUBCNL, SAP30BP, SF1, SF3A1, SIDT2, SLBP, SLC2A6, SMARCE1, SNRNP200, SNX14, SPCS2, SPIB, SPPL3, SQSTM1, SRP68, SRP9, SRRD, SSR4, ST6GAL1, STARD3, STAT3, STAT5A, STK38, STRAP, SUCLG1, SUPT5H, SYPL1, TAF6L, TCF25, TFG, TFRC, TMBIM4, TMBIM6, TMC6, TMEM156, TMEM43, TTC17, UBA7, UBE2D3, UBE2G1, UBE2Q2, UBXN4, UNC93B1, UQCRC1, VCP, VDAC1, VPS13C, VPS51, WDR1, XPO1, XPO6, YBX1, YWHAB, YWHAQ, ZDHHC6
